Paper: PMC5555014
Source: Rummagene, which extracts columns of genes from supplementary tables. Genes are given as human symbols even where the study used another organism, and not in the table's order.

Column: ECAM2017-9208314.nxml--Genes
Caption: primers (obtained from Shine Gene, Shanghai, China) used in the experiments were shown in **Table 1**  Sequences of the primers used for PCRTNFαIL1βIL-6MCP-1TLR2TLR4GAPDH
Genes (7): CCL2 GAPDH IL1A IL6 TLR2 TLR4 TNF
